Source: Rummagene, which extracts columns of genes from supplementary tables. Genes are given as human symbols even where the study used another organism, and not in the table's order.

Genes (5): CLIC1, C6orf47, PRB3, GPANK1, BAG6
Column: 10489_2022_Article_3796.nxml--Generator
Caption: the best solutions obtained at each run and the corresponding standard deviation (STD). Table **4**  Average and STD obtained by the algorithms on the CEC’20 test suite with Dim = 10F1F2F3F4F5F6F7F8FF10Friedman mean rankRank

Genes (7): F2, F5, F7, ATP5PF, F8, F10, F3
Column: 10489_2022_Article_3796.nxml--F

Paper: PMC9289660
